Paper: PMC9890181
Source: Rummagene, which extracts columns of genes from supplementary tables. Genes are given as human symbols even where the study used another organism, and not in the table's order.

Column: Table_2.docx-0-Analytes
Caption: Click here for additional data file
Genes (14): CD27, PDCD1LG2, CD28, MICA, CD274, CTLA4, CD80, TNFRSF9, LAG3, IDO1, TNFRSF14, BTLA, TNFRSF18, MICB

Column: Table_1.docx-0-Analytes
Caption: The original contributions presented in the study are included in the article/ **Supplementary Materials**  Click here for additional data file
Genes (13): CD80, CD28, CD27, TNFRSF18, NT5E, TNFRSF9, PDCD1LG2, MICA, BTLA, LAG3, MICB, IDO1, CD274

Column: Table_3.docx-0-Analytes
Caption: Click here for additional data file
Genes (20): CXCL9, IL4, MIF, CCL2, KITLG, HGF, IL2, CXCL10, IL10, LIF, VEGFA, CCL3, IL7, IFNG, CCL7, IL9, TNFSF10, IL6, CCL5, CSF3
